Source: Rummagene, which extracts columns of genes from supplementary tables. Genes are given as human symbols even where the study used another organism, and not in the table's order.

Genes (4): CCR5, CSF1R, STAT3, TNFRSF10B
Column: 384_2024_Article_4748.nxml-Table_2-Target

Paper: PMC11513726
